Source: Rummagene, which extracts columns of genes from supplementary tables. Genes are given as human symbols even where the study used another organism, and not in the table's order.

Genes (2431): AAMDC, AAR2, AARSD1, AASDH, ABCA1, ABCA2, ABCA7, ABCC3, ABCC4, ABCC5, ABHD10, ABHD12, ABLIM3, ABTB3, ACAD8, ACADM, ACAT1, ACCS, ACKR1, ACOT2, ACOT7, ACOX1, ACOX3, ACP2, ACP5, ACP6, ACSL1, ACSL5, ACTA2, ACTB, ACTMAP, ACTR5, ACYP2, ADAM15, ADARB1, ADAT1, ADCK1, ADCK2, ADGRE1, ADGRE2, ADGRE3, ADHFE1, ADISSP, ADK, ADORA1, ADPGK, ADSS2, AFAP1, AFDN, AFF3, AFG2B, AGA, AGAP6, AGO2, AGPAT2, AHCTF1, AHNAK, AIF1, AIM2, AKAP10, AKAP13, AKIP1, AKR1D1, AKTIP, ALCAM, ALDH16A1, ALDH3A2, ALDH5A1, ALDH9A1, ALG3, ALG8, ALKBH5, ALMS1, ALOX15, ALOX15B, ALOX5AP, ALS2, AMFR, AMT, AMZ2, ANAPC13, ANAPC4, ANG, ANGEL2, ANKDD1A, ANKH, ANKMY1, ANKMY2, ANKRA2, ANKRD10, ANKRD12, ANKRD13D, ANKRD16, ANKRD30B, ANKRD35, ANKRD36, ANKRD36B, ANKRD55, ANKRD9, ANKS6, ANO6, ANPEP, ANXA11, ANXA2, ANXA5, ANXA6, ANXA7, AOAH, AP1G1, AP1M1, AP1S1, AP2B1, AP3B1, AP3M1, AP3S1, APAF1, APH1B, APIP, APOBEC3C, APOBEC3H, APP, APPL2, ARF3, ARFIP1, ARG1, ARHGAP15, ARHGAP19, ARHGAP24, ARHGAP32, ARHGAP33, ARHGAP9, ARHGEF19, ARID1A, ARID4B, ARID5B, ARL14EP, ARL16, ARL17A, ARL3, ARL5A, ARL6IP5, ARLN, ARMH1, ARNT, ARPC5, ARPC5L, ARPP19, ARRB2, ARRDC2, ARRDC4, ARRDC5, ARSA, ARSB, ARSG, ASAH1, ASAP1, ASB6, ASCC1, ASCC2, ASGR2, ASL, ASNS, ASNSD1, ATF4, ATF6, ATF7IP2, ATG16L1, ATOX1, ATP11B, ATP13A1, ATP1A3, ATP23, ATP2B1, ATP2B4, ATP5F1A, ATP5F1D, ATP5IF1, ATP5MC1, ATP6V0D1, ATP6V1C1, ATP6V1E1, ATP6V1E2, ATP6V1G2, ATP8B1, ATP8B4, ATP9A, ATRAID, ATRIP, ATXN3, B2M, B3GALT4, B3GALT6, B4GALT1, B4GALT4, B4GALT7, BABAM1, BAG4, BAG5, BAIAP2, BAK1, BANF1, BARD1, BATF3, BAX, BAZ2B, BBS2, BBX, BCAS4, BCAT2, BCCIP, BCKDHA, BCKDHB, BCL11A, BCR, BECN1, BID, BIN1, BIRC3, BLK, BLM, BLMH, BLVRA, BLVRB, BMAL1, BMP2K, BMP8B, BNIPL, BORA, BORCS7, BPTF, BRCA1, BRD3, BRD7, BRK1, BRWD1, BST1, BTBD6, BTN3A1, BTN3A2, BTN3A3, BTNL3, BTNL8, BYSL, C12orf43, C12orf76, C14orf132, C14orf93, C15orf61, C16orf54, C17orf58, C17orf75, C19orf12, C19orf33, C19orf53, C1GALT1, C1RL, C21orf91, C2CD2L, C2CD5, C2orf42, C3AR1, C5, C7orf25, C8orf33, C9orf72, C9orf78, CA2, CABP5, CACNA1E, CACNA2D2, CACNA2D4, CALCOCO1, CALHM6, CALML4, CAMK1D, CAMK2N1, CAMKK2, CAMP, CAND2, CANX, CAPG, CAPN1, CAPN12, CAPN2, CAPN3, CAPRIN2, CARD16, CARD19, CARD8, CARD9, CARHSP1, CARS1, CARS2, CASP10, CASP3, CASP7, CAST, CAT, CAVIN3, CBL, CBLB, CBLN3, CBR4, CBS, CC2D1B, CCDC12, CCDC146, CCDC15, CCDC167, CCDC17, CCDC24, CCDC32, CCDC50, CCDC61, CCDC66, CCDC88B, CCDC9B, CCL5, CCM2, CCNG2, CCNL1, CCR1, CCR2, CCR3, CCR6, CCR7, CCS, CCSER2, CCT5, CCT7, CCT8, CCZ1B, CD14, CD163, CD1A, CD28, CD300C, CD36, CD37, CD44, CD46, CD47, CD5, CD55, CD68, CD84, CD86, CD9, CD93, CD96, CDA, CDC14A, CDC16, CDC42, CDC42SE1, CDCA4, CDK10, CDK12, CDK13, CDK5R1, CDK5RAP2, CDK5RAP3, CDKL1, CDS2, CDYL2, CEACAM21, CEACAM4, CEBPZ, CENATAC, CENPM, CENPV, CEP104, CEP15, CEP19, CEP192, CEP41, CEP63, CEP85, CEP95, CEPT1, CERK, CERS5, CES1, CFAP20, CFAP410, CFHR2, CGRRF1, CHCHD2, CHCHD5, CHD4, CHD8, CHFR, CHI3L2, CHLSN, CHMP2B, CHMP4B, CHPT1, CHRNB1, CHST12, CHST13, CHSY1, CHURC1, CIAO1, CIAO2A, CIB1, CIPC, CISD1, CITED4, CKS1B, CKS2, CLCN7, CLDN15, CLDN5, CLEC12A, CLEC1B, CLEC2B, CLEC2D, CLEC3B, CLEC4C, CLEC4E, CLEC4G, CLIC3, CLIP2, CLIP4, CLN6, CLTB, CLYBL, CMBL, CMC2, CMKLR1, CMTM3, CMTM7, CMTM8, CNN2, CNOT4, CNOT6, CNOT6L, CNOT7, CNOT8, CNPY4, CNTNAP2, COA1, COBLL1, COG1, COG5, COL18A1, COL6A2, COLGALT1, COMMD10, COMMD2, COMMD5, COMT, COMTD1, COPB1, COPE, COPG2, COPS3, COPS5, COPS6, COQ2, COQ5, COQ8A, CORO1B, CORO1C, CORO2A, COX14, COX19, CPEB4, CPNE1, CPSF1, CPSF2, CPSF4, CPT1B, CPVL, CRAT, CRBN, CREB5, CRELD2, CRIP2, CRIPT, CRISPLD2, CRLS1, CRY1, CRY2, CRYZ, CSE1L, CSK, CSNK1A1, CSNK1G1, CSNK2B, CST3, CST7, CSTA, CSTB, CTBP2, CTBS, CTC1, CTDNEP1, CTDSPL, CTNNA1, CTNNAL1, CTNNB1, CTRC, CTSA, CTSB, CTSC, CTSF, CTSH, CTSK, CTSL, CTSO, CTSS, CTSW, CTTN, CTU1, CUL5, CUL9, CWC25, CWF19L1, CX3CR1, CXCL5, CXCR5, CYB5D1, CYB5D2, CYB5R3, CYBA, CYBRD1, CYP1B1, CYP27A1, CYP2D7, CYP2S1, CYP4F12, CYP4V2, CYSTM1, CYTIP, CZIB, DAAM1, DAB2, DAGLB, DAP, DAP3, DAPK1, DAPK2, DAPK3, DARS1, DBNDD1, DBNL, DCAF4, DCAKD, DCP2, DCTN5, DCXR, DDA1, DDIT3, DDT, DDX11, DDX19A, DDX24, DDX5, DDX55, DDX59, DECR1, DEF6, DEF8, DEFB123, DEGS1, DENND1A, DENND5B, DESI2, DEXI, DFFA, DGCR2, DGCR8, DGLUCY, DHDDS, DHFR, DHFR2, DHRS1, DHRS11, DHRS12, DHRS4, DHRS4L2, DHRS9, DHX30, DHX32, DHX34, DHX36, DHX57, DHX58, DIABLO, DIP2A, DIP2B, DIS3L, DISC1, DMAC2L, DMXL2, DNAAF11, DNAH1, DNAJA4, DNAJB12, DNAJB6, DNAJC15, DNAJC27, DNASE2, DNLZ, DNM1L, DNMT3A, DNPH1, DNTTIP1, DOK2, DPH3, DPM2, DPM3, DPYSL2, DR1, DRAM1, DRG2, DSC1, DSE, DSTN, DSTYK, DTNBP1, DTX2, DUS2, DUS3L, DUSP14, DUSP18, DUSP3, DUSP6, DVL2, DYNC2I1, DYNLL1, DYNLT1, DYNLT2B, DYSF, E2F4, EBLN2, EBPL, ECH1, ECHDC2, ECHDC3, ECI1, EDEM2, EED, EEF1AKMT3, EEF1G, EHD4, EIF2B1, EIF2B2, EIF4E3, EIF5, EIF5A, EIF6, EIPR1, ELAPOR1, ELF2, ELL, ELMO1, ELOB, ELP3, ELP5, EMC8, EML3, EML4, ENC1, ENDOG, ENGASE, ENO1, ENTPD4, ENTPD5, ENTPD6, EPHB4, EPHX2, EPSTI1, ERAP1, ERAP2, ERCC1, ERGIC2, ERMAP, ERN1, ERO1A, ERP27, ERV3-1, ESPN, ESS2, ESYT2, ETFA, ETS1, ETS2, EVI2B, EXO5, EXOSC1, EXOSC10, EXOSC2, EXOSC6, EXOSC7, EXT2, EZH2, F2RL1, F5, FAAH, FAAP20, FAH, FAHD1, FAM107B, FAM117B, FAM120A, FAM120B, FAM133B, FAM13A, FAM171A1, FAM193A, FAM216A, FAM219B, FAM43A, FAM76B, FAM89A, FAN1, FAR1, FASN, FASTKD4, FAXDC2, FBH1, FBLN5, FBN2, FBRSL1, FBXL12, FBXL20, FBXL5, FBXO28, FBXO7, FBXW8, FCER1G, FCER2, FCF1, FCGBP, FCGR2B, FCN1, FCRL3, FCRL5, FCRL6, FCRLA, FDFT1, FECH, FEM1C, FES, FEZ1, FEZ2, FFAR2, FGD2, FGF9, FHIP1B, FHIT, FHL2, FHL3, FIGNL2, FIS1, FITM1, FKBP14, FKRP, FLCN, FLVCR2, FLYWCH2, FN3KRP, FNBP1, FOLR3, FOXO1, FOXP1, FOXRED1, FOXRED2, FPR2, FRMD3, FTH1, FUCA1, FURIN, FUT7, FXYD5, FZD2, G3BP2, GAA, GABBR1, GADD45A, GAL3ST4, GALC, GALK1, GALK2, GALM, GALNS, GALNT6, GAPDH, GAPT, GART, GAS7, GASK1B, GATA3, GATD3, GCAT, GCDH, GCH1, GCLM, GCN1, GCNT2, GDE1, GDI2, GDPD3, GDPD5, GET1, GFRA2, GGA3, GGNBP2, GGPS1, GGT1, GGT7, GLIPR1, GLMP, GLRX5, GLYCTK, GM2A, GNA11, GNA12, GNAI3, GNB1L, GNE, GNG2, GNG8, GNGT2, GNL2, GNLY, GNRH1, GOLGB1, GORAB, GOSR1, GOSR2, GPD1L, GPR137B, GPR146, GPR160, GPR162, GPR19, GPSM1, GPX4, GPX7, GRAMD4, GRAP, GRB2, GRHPR, GRINA, GRK6, GSDMB, GSN, GSS, GSTK1, GSTM1, GSTM2, GSTT1, GTF2H1, GTF2H3, GTF3C2, GTPBP4, GUCA1B, GYPB, GYPE, GZMB, GZMH, H1-0, H2AC20, H2AC25, H2BC5, H3C10, H3C13, H6PD, HABP4, HADHA, HAGH, HAUS4, HAVCR2, HAX1, HBD, HBG2, HCLS1, HDDC2, HDHD3, HEATR3, HEATR6, HEBP1, HEBP2, HERC2, HERPUD1, HES6, HEXB, HEXD, HHEX, HIBCH, HIF1A, HIGD2A, HIP1, HIVEP3, HLA-A, HLA-B, HLA-C, HLA-DMA, HLA-DOA, HLA-DOB, HLA-DPA1, HLA-DPB1, HLA-DQA1, HLA-DRA, HLA-DRB1, HLA-E, HLA-F, HLA-G, HLCS, HM13, HMBOX1, HMBS, HMGB1, HMGB2, HMGN1, HMGN2, HMGN4, HNRNPA1L2, HNRNPA3, HNRNPC, HNRNPH1, HNRNPH3, HNRNPK, HNRNPL, HOXB1, HOXB2, HP, HPCAL1, HPCAL4, HPS1, HPS5, HPS6, HSD17B11, HSD17B12, HSPA1B, HSPA1L, HSPA4, HSPBAP1, HYAL3, IARS1, ICAM4, IDE, IDH3A, IER3, IER5, IFI30, IFI44L, IFI6, IFIH1, IFNAR2, IFRD1, IFT122, IFT38, IFT56, IGF1R, IGFBP7, IGFLR1, IGHMBP2, IGIP, IKBKE, IKZF1, IKZF3, IL10, IL11RA, IL12RB1, IL16, IL18BP, IL18R1, IL18RAP, IL21R, IMMT, INAFM1, INF2, ING2, INKA2, INPP4A, INPP5B, INPP5E, INSIG1, INTS1, INTS4, INTS5, INTS6, INTS9, INVS, IPO8, IQCB1, IQCN, IQGAP1, IRAG1, IREB2, IRF2BPL, IRF3, IRF5, IRX3, ISCA1, ISCU, ISG20, ISOC1, ITGA10, ITGA4, ITGAM, ITGAX, ITGB2, ITGB5, ITGB7, ITIH4, ITLN1, ITPA, ITPR3, ITSN1, IVD, IWS1, JAZF1, JMJD4, JRK, JUP, KANSL2, KAT2A, KAZN, KBTBD11, KBTBD2, KBTBD4, KCNJ15, KCNK3, KCNK6, KCNMB1, KCNN4, KCTD10, KCTD2, KDELR2, KDM3B, KDSR, KHDRBS3, KHNYN, KIAA0040, KIAA0319L, KIAA1143, KIAA1671, KIF1B, KIFC2, KIR2DL1, KIR2DL4, KIR3DL1, KIR3DL2, KIR3DL3, KLF11, KLF2, KLHDC4, KLHL27, KLHL35, KLHL36, KLHL5, KLHL8, KLHL9, KLRC1, KLRG1, KNSTRN, KPNA2, KRIT1, KRT1, KRT10, KRT23, KRT72, KRT73, KTN1, KYAT1, KYAT3, L3MBTL3, LACTB, LACTB2, LAMA5, LAMP5, LAMTOR5, LAP3, LAPTM4B, LARS2, LATS2, LAX1, LBH, LCLAT1, LCMT2, LCOR, LDAF1, LDAH, LDLRAP1, LEMD2, LEMD3, LEPROT, LFNG, LGALS1, LGALS2, LGALS8, LGALS9, LHFPL2, LHPP, LIAS, LIG3, LIG4, LILRA3, LILRB1, LIMK2, LIN7A, LINS1, LIPA, LIPT1, LLGL1, LMBR1, LMNA, LMO4, LNPEP, LNPK, LOC728392, LONP2, LOXL3, LPAR1, LPAR5, LPCAT2, LPIN2, LPP, LRATD2, LRCH4, LRMDA, LRR1, LRRC14, LRRC20, LRRC25, LRRC28, LRRC57, LRRC8B, LRRC8C, LRRC8D, LRWD1, LSG1, LSM14A, LSMEM1, LSS, LST1, LTA, LTA4H, LTB, LTB4R, LTBP3, LY6G5C, LY86, LY9, LY96, LYG1, LYPD2, LYPLAL1, LYRM4, LYSMD4, LYZ, LZTR1, M6PR, MACF1, MAD1L1, MAD2L1BP, MAF1, MAFG, MAL, MAN1B1, MAN2B2, MAN2C1, MANBA, MANBAL, MAP1LC3A, MAP2K1, MAP3K11, MAP3K2, MAP3K20, MAP3K3, MAP6D1, MAP7D1, MAPK3, MAPK9, MAPRE1, MAPRE3, MARCO, MARK2, MAT2B, MATR3, MAU2, MBD1, MBNL1, MBP, MC1R, MCCC1, MCFD2, MCM6, MCM7, MCMBP, MCTP1, MDM4, MED10, MED15, MED19, MED22, MED29, MED4, MED8, MEFV, MEGF9, METRNL, METTL21A, METTL22, METTL23, METTL5, METTL9, MFF, MFGE8, MFHAS1, MFN2, MFNG, MFSD12, MFSD6, MGAT1, MGAT5, MGME1, MGMT, MGST2, MGST3, MICAL1, MICAL2, MICB, MICU1, MIF4GD, MIS12, MIS18A, MITD1, MKNK1, MKNK2, MKRN2, MLKL, MLST8, MMAB, MMUT, MNDA, MOB3C, MON1A, MON1B, MON2, MPC1, MPO, MPPE1, MPRIP, MPZL2, MR1, MRE11, MRPL10, MRPL18, MRPL20, MRPL34, MRPL35, MRPL36, MRPL42, MRPL43, MRPL45, MRPL48, MRPL51, MRPL52, MRPL53, MRPL54, MRPS10, MRPS18B, MRPS21, MRPS25, MRPS30, MRPS7, MRPS9, MRS2, MS4A1, MS4A6A, MS4A7, MSH3, MSRA, MSRB1, MSRB2, MT1E, MT1F, MT1X, MTHFR, MTMR9, MTPAP, MTREX, MTRF1L, MTRR, MTSS1, MUTYH, MVB12B, MX1, MXI1, MYBPC3, MYBPH, MYL1, MYL12B, MYOF, MYOM1, MYOM2, MZF1, N4BP1, N4BP2, N4BP2L2, NAA25, NAAA, NACA, NAGK, NAGPA, NAPB, NAPRT, NAPSA, NBN, NCAPD2, NCAPD3, NCKIPSD, NCOA1, NCSTN, NDE1, NDST1, NDST2, NDUFA10, NDUFA12, NDUFA3, NDUFA7, NDUFA9, NDUFS1, NDUFS5, NDUFS8, NDUFV3, NECAB2, NECAP1, NECTIN2, NEIL2, NEK6, NEMP1, NFATC1, NFATC3, NFE2L3, NFKB2, NFKBIB, NFKBIZ, NFU1, NFXL1, NGRN, NICN1, NINJ1, NIP7, NIPA2, NIPSNAP2, NIPSNAP3A, NKIRAS2, NKX3-1, NLRC5, NLRP12, NLRP2, NME1, NME2, NME6, NME8, NMI, NMNAT3, NMRAL1, NMRK1, NMT1, NMT2, NOD2, NOL12, NOP10, NOSIP, NPAT, NPC2, NPHP3, NPTN, NQO2, NR1D2, NR1H3, NR2F6, NRDE2, NSF, NSFL1C, NSG1, NSL1, NSUN2, NSUN4, NSUN7, NT5C3A, NT5C3B, NT5DC1, NT5DC3, NT5E, NT5M, NTAN1, NTAQ1, NTHL1, NTPCR, NUAK2, NUBP2, NUCB1, NUCB2, NUCKS1, NUDT18, NUDT2, NUDT5, NUDT9, NUFIP2, NUP42, NUP43, NUP62, NUP85, NXF1, OARD1, OAS1, OAS2, OCIAD1, OCIAD2, ODAD4, ODC1, ODF2L, OGFOD1, OGFOD3, OGFRL1, OLFM4, OLIG1, OMA1, OPRL1, OPTN, OR2W3, ORAI1, ORC5, ORM1, ORMDL3, OSBPL11, OSBPL2, OSBPL5, OSBPL8, OSCAR, OSER1, OSGEP, OSGIN2, OTX1, OVGP1, OXLD1, OXSR1, P2RX1, P2RX4, P2RX7, PAAF1, PADI2, PAFAH2, PAG1, PAIP2, PALS1, PAM, PANK2, PANX2, PAPSS1, PAPSS2, PAQR6, PAQR8, PARP10, PARP16, PASK, PBX1, PCBP2, PCCB, PCGF6, PCM1, PCMTD1, PCMTD2, PCNT, PCNX4, PCSK5, PCYOX1, PDCD2, PDCD2L, PDCD4, PDE4D, PDE8A, PDE9A, PDLIM1, PDZD8, PDZK1IP1, PEAK3, PEDS1, PELO, PES1, PEX19, PEX5, PEX6, PEX7, PF4V1, PFDN1, PFDN5, PFKP, PGM1, PGM5, PGP, PHACTR2, PHACTR4, PHAF1, PHC1, PHETA1, PHF1, PHF10, PHF11, PHF2, PHF3, PHGDH, PHIP, PHLDB3, PHLPP1, PI16, PI3, PIAS2, PICK1, PID1, PIGN, PIGP, PIGV, PIGX, PIK3IP1, PILRB, PIP4K2A, PISD, PITPNC1, PITRM1, PJA2, PKIA, PKN1, PKP4, PLA2G4C, PLA2G7, PLAAT3, PLAAT4, PLAGL1, PLEC, PLEK, PLEKHA1, PLEKHO2, PLGRKT, PLIN2, PLOD1, PLPBP, PMEPA1, PML, PMM1, PMM2, PMS2, PNKD, PNKP, PNN, PNPLA7, POC5, POGLUT1, POGLUT3, POLD1, POLD3, POLM, POLR1D, POLR1E, POLR1H, POLR2B, POLR2C, POLR2J, POLR3A, POMP, POMT1, PON2, POR, PPA1, PPA2, PPFIA1, PPFIBP2, PPHLN1, PPIA, PPIE, PPIL3, PPM1A, PPM1B, PPM1F, PPP1CA, PPP1CB, PPP1CC, PPP1R11, PPP1R16A, PPP1R2, PPP1R7, PPP2R3A, PPP2R3C, PPP2R5A, PPP2R5D, PPP3CA, PPP3R1, PPT1, PRDX5, PREPL, PRICKLE1, PRKAA1, PRKAB1, PRKAG2, PRKAR1A, PRKCB, PRKCD, PRKD2, PRMT1, PRMT2, PRMT5, PRMT6, PRORP, PROSER1, PRPF31, PRPSAP2, PRRC2A, PRRT3, PSAT1, PSD4, PSMA2, PSMB1, PSMB8, PSMB9, PSMC2, PSMD1, PSMD2, PSMD3, PSME1, PSMG1, PSRC1, PTCRA, PTGDR, PTGDR2, PTGER2, PTGER4, PTGES3, PTK2B, PTPA, PTPN1, PTPN12, PTPN22, PTPN6, PTPN7, PTPRN2, PTTG1IP, PVALB, PVRIG, PWWP2A, PXYLP1, PYCR2, PYGB, PYHIN1, QDPR, QSOX1, R3HCC1L, RAB11A, RAB11FIP4, RAB12, RAB24, RAB3IP, RAB8A, RAB8B, RABAC1, RABEP1, RABEPK, RABGAP1, RABGGTA, RACGAP1, RAD17, RAD21, RAD51C, RALBP1, RALGDS, RALGPS1, RAMAC, RAP1A, RAP1GAP, RAP1GDS1, RAPGEF1, RAPSN, RBIS, RBL2, RBM14, RBM23, RBM26, RBM39, RBM43, RBM45, RBMS1, RBPJ, RBPMS2, RCC1L, RCN1, RDH13, RFWD3, RFX5, RGS10, RGS12, RGS14, RHOC, RHOF, RILPL2, RING1, RIPK2, RIPOR2, RITA1, RMDN1, RMI1, RMI2, RNASE2, RNASE3, RNASE4, RNASE6, RNASEL, RNASET2, RNF10, RNF11, RNF13, RNF14, RNF167, RNF169, RNF170, RNF185, RNF187, RNF20, RNF34, RNFT2, RNMT, RNPEP, RNPS1, ROBO3, ROGDI, RPA1, RPH3A, RPIA, RPL12, RPL13, RPL13A, RPL14, RPL26, RPL28, RPL36AL, RPL37A, RPL7L1, RPL8, RPL9, RPP25L, RPP38, RPS13, RPS15A, RPS2, RPS20, RPS21, RPS23, RPS26, RPS29, RPS3, RPS5, RPS6KA1, RPS6KA2, RPS6KB2, RPS9, RPUSD4, RRAGD, RRBP1, RRM1, RRP12, RRP7A, RSPH3, RSRC1, RSU1, RTCA, RTL10, RTL6, RTN1, RTN4IP1, RTP4, RUBCNL, RUFY1, RUFY3, RUNDC3A, RUNX2, RUVBL1, RYBP, S100A12, S100P, SAAL1, SAMD9L, SAMM50, SAP30L, SARM1, SARS2, SAYSD1, SCAMP1, SCAND1, SCAP, SCAPER, SCFD1, SCLT1, SCMH1, SCML4, SCO1, SCO2, SCP2, SCRN1, SCYL1, SCYL3, SDHAF4, SDHC, SDK2, SEC14L1, SEC14L5, SEC23B, SEC31B, SEC61A1, SEC61A2, SECISBP2, SELENOK, SELENOT, SELL, SELPLG, SEMA4A, SENP2, SERINC3, SERPINA1, SERPINB1, SERPINB6, SERPINB9, SERPINE2, SERTAD3, SESN3, SESTD1, SETD1B, SETD3, SETD4, SETX, SF1, SF3A1, SFR1, SFT2D1, SFXN1, SFXN4, SGF29, SGPL1, SGSH, SH3BP1, SH3GLB1, SH3GLB2, SH3PXD2A, SHARPIN, SHISA5, SHISAL2A, SHKBP1, SHLD1, SHMT1, SHPK, SHTN1, SIGLEC10, SIGLEC5, SIRAL2, SIRPA, SIRPB1, SIRPG, SIRT2, SIT1, SIVA1, SKAP2, SKI, SKIC2, SKP1, SLBP, SLC11A1, SLC15A3, SLC18B1, SLC19A1, SLC20A1, SLC22A15, SLC22A17, SLC24A4, SLC25A11, SLC25A16, SLC25A26, SLC25A29, SLC25A39, SLC2A5, SLC2A8, SLC2A9, SLC31A1, SLC33A2, SLC35A4, SLC35B2, SLC35E3, SLC35F2, SLC35H1, SLC36A1, SLC37A2, SLC37A3, SLC38A10, SLC38A9, SLC39A3, SLC41A1, SLC41A3, SLC44A2, SLC45A4, SLC46A2, SLC46A3, SLC48A1, SLC49A4, SLC5A3, SLC66A2, SLC67A1, SLC67A2, SLC68A1, SLC71A2, SLC7A1, SLC7A6, SLC7A6OS, SLCO3A1, SLFN13, SLFN5, SLTM, SMAD5, SMAP1, SMARCA5, SMARCD2, SMARCE1, SMCO4, SMDT1, SMG7, SMIM14, SMIM19, SMOX, SMPD2, SMUG1, SMYD4, SNAP29, SNAP47, SNCA, SNRNP27, SNRNP48, SNRPC, SNRPD3, SNTB2, SNX19, SNX20, SNX27, SNX29, SNX30, SNX5, SNX6, SOAT1, SOD2, SON, SOS1, SOWAHC, SOX13, SP100, SP140, SPAG7, SPATA20, SPATC1L, SPECC1L, SPG7, SPHK1, SPI1, SPIB, SPNS1, SPOUT1, SPPL2A, SPRTN, SPRYD4, SPTBN1, SRA1, SREBF1, SRI, SRP14, SRP54, SRPRA, SRSF3, SRSF6, SSB, SSBP1, SSH2, SSNA1, SSR1, SSU72, ST3GAL5, ST6GALNAC2, ST6GALNAC6, ST7, STAM2, STAMBP, STARD10, STAT2, STAT6, STEAP3, STEAP4, STK24, STK39, STK40, STMN1, STMN3, STN1, STRADB, STRC, STRN3, STX2, STX4, STX8, STYXL1, SUCLA2, SUCLG1, SUCLG2, SUGP2, SULF2, SULT2B1, SUMF1, SUMF2, SUMO3, SUN2, SUPT20H, SURF1, SURF6, SUSD1, SVBP, SVIL, SYK, SYNGR1, SYNJ2, SYNJ2BP, SYPL1, SYS1, SYTL1, SYTL2, SZRD1, TACC3, TAF1B, TAF1C, TAGLN, TAMM41, TANGO2, TAP1, TAP2, TAPBPL, TARS2, TAS2R10, TATDN1, TATDN2, TBC1D15, TBC1D2B, TBC1D31, TBC1D9B, TBCA, TBCD, TBKBP1, TBPL1, TC2N, TCF20, TCFL5, TCL1B, TCN1, TCP11L1, TCTN1, TDG, TDRD9, TEAD2, TECPR1, TEDC1, TENT4B, TEPSIN, TES, TESC, TFAM, TFCP2, TFG, TFIP11, TFPT, TGFBI, TGIF1, TGIF2, TGM2, TGM3, THAP4, THAP6, THBS3, THEMIS, THNSL2, THUMPD1, THYN1, TIA1, TIAM1, TIAM2, TIGD5, TIGD6, TIGIT, TIMM10, TIPARP, TIPRL, TJP2, TKT, TLE4, TLK2, TLR4, TLR5, TM2D1, TM7SF3, TM9SF4, TMC6, TMC8, TMCC1, TMED3, TMED4, TMED5, TMED9, TMEM106A, TMEM107, TMEM109, TMEM116, TMEM121B, TMEM140, TMEM154, TMEM156, TMEM158, TMEM176A, TMEM176B, TMEM204, TMEM216, TMEM230, TMEM243, TMEM245, TMEM268, TMEM273, TMEM33, TMEM41B, TMEM45B, TMEM50A, TMEM50B, TMEM51, TMEM63A, TMEM79, TMEM86B, TMEM9, TMEM91, TMEM97, TMEM9B, TMPRSS9, TMUB2, TMX1, TMX4, TNF, TNFAIP6, TNFRSF10A, TNFRSF10B, TNFRSF4, TNFSF12, TNFSF13, TNFSF4, TNFSF8, TNRC18, TNS1, TOM1, TOM1L2, TOMM34, TOMM5, TOP3A, TOP3B, TOR3A, TOX4, TP53I3, TPCN2, TPGS2, TPK1, TPM1, TPM2, TPMT, TPP2, TPR, TPST2, TRADD, TRAK1, TRAPPC12, TRAPPC2L, TRAPPC3, TRAPPC4, TRAPPC5, TRAPPC6B, TRAPPC9, TREM1, TRIM10, TRIM13, TRIM27, TRIM37, TRIM38, TRIM4, TRIM44, TRIM5, TRIM58, TRIM68, TRIM69, TRIM8, TRIOBP, TRIT1, TRMO, TRMT112, TRMT1L, TRNT1, TRPC4AP, TSEN2, TSPAN13, TSPAN14, TSPAN3, TSPAN32, TSPO, TTC14, TTC16, TTC19, TTC32, TTC38, TTC39B, TTC39C, TTC5, TTF2, TTPAL, TUBB, TUBB2A, TUBG2, TUFM, TWSG1, TYMP, TYW1, TYW1B, TYW2, U2AF1L4, UAP1L1, UBA52, UBA6, UBA7, UBAP2L, UBASH3A, UBE2B, UBE2E3, UBE2F, UBE2I, UBE2L3, UBE2O, UBE2Q1, UBE2Z, UBE3C, UBIAD1, UBL3, UBQLNL, UBR3, UBR5, UBR7, UBXN11, UBXN2A, UCP2, UGDH, UGGT1, ULK3, UNC45A, UNC50, UNC93B1, UNG, UNKL, UPB1, UPF3A, UQCC1, UQCR10, URB2, UROD, USF1, USF2, USP1, USP22, USP3, USP32, USP39, USP4, USP47, USP48, USPL1, UTP25, UTP3, UTRN, UVSSA, VAMP1, VAMP3, VAMP5, VAMP8, VAPA, VARS2, VASH1, VASP, VAV2, VAV3, VCPKMT, VDAC1, VENTX, VEZT, VHL, VIPR1, VKORC1L1, VMA22, VN1R2, VNN1, VNN2, VPS13C, VPS28, VPS33B, VPS36, VPS41, VPS72, VPS8, VPS9D1, VRK3, VSTM1, VWA5A, VWF, WAC, WARS1, WASHC3, WDFY2, WDR19, WDR4, WDR41, WDR48, WDR53, WDR55, WDR6, WDR73, WDR86, WDR89, WDR97, WDSUB1, WHAMM, WIPF1, WIPI1, WIPI2, WLS, WRAP73, WWP2, XAF1, XBP1, XPC, XPNPEP1, XRCC1, XRCC6, XYLT1, YAF2, YBEY, YBX3, YEATS4, YJU2, YWHAB, ZBED11, ZBTB25, ZBTB35, ZBTB39, ZBTB7B, ZC2HC1A, ZC3HAV1, ZDHHC14, ZDHHC16, ZDHHC7, ZFAND2A, ZFP14, ZFP82, ZFP90, ZFYVE19, ZGPAT, ZHX2, ZKSCAN1, ZKSCAN3, ZMIZ2, ZMYM5, ZMYND8, ZNF124, ZNF143, ZNF211, ZNF213, ZNF234, ZNF239, ZNF264, ZNF266, ZNF30, ZNF302, ZNF318, ZNF319, ZNF333, ZNF337, ZNF345, ZNF358, ZNF362, ZNF417, ZNF468, ZNF473, ZNF493, ZNF503, ZNF514, ZNF544, ZNF548, ZNF586, ZNF589, ZNF593, ZNF598, ZNF613, ZNF626, ZNF641, ZNF696, ZNF7, ZNF74, ZNF76, ZNF766, ZNF773, ZNF776, ZNF785, ZNF791, ZNF823, ZNF83, ZNF830, ZNF831, ZNF839, ZNF91, ZNHIT3, ZPR1, ZRANB1, ZRANB2, ZSCAN9, ZYG11B, ZYX
Column: 41398_2021_1756_MOESM1_ESM.xlsx-3_all_baseline_eQTLs-Gene_symbol
Caption: differential GR-response gene expression analysis (combined GR-DEA) in all participants controlling for sex (Fig. **1**)  Supplementary Tables (all)

Genes (1323): ABCA2, ABCC3, ABCC5, ABHD12, ABHD15, ABHD2, ACCS, ACKR1, ACOX1, ACP2, ACP5, ACTA2, ACTR5, ACYP1, ADAM15, ADAM17, ADAT1, ADCK1, ADCK2, ADD3, ADGRE1, ADGRE2, ADGRE3, ADHFE1, ADK, ADORA1, ADPGK, AFAP1, AFDN, AFF3, AFG2B, AFTPH, AGA, AGAP6, AGPAT2, AHSA1, AK2, AKAP10, AKTIP, ALDH16A1, ALDH3A2, ALG12, ALG3, ALKBH1, ALKBH5, ALMS1, ALS2, AMFR, AMT, AMZ2, ANK3, ANKDD1A, ANKMY1, ANKRA2, ANKRD10, ANKRD36, ANKRD36B, ANXA5, ANXA6, AP3B1, AP3D1, AP3M1, APAF1, APH1A, APPL2, APRT, ARFIP1, ARHGAP21, ARHGAP24, ARHGEF40, ARID1B, ARID4A, ARL16, ARL17A, ARL3, ARMC7, ARPC5L, ARRDC2, ARRDC4, ARSA, ARSB, ARSG, ASB1, ASB8, ASF1A, ASGR2, ASL, ATAD3A, ATG16L1, ATG4C, ATP13A1, ATP1B3, ATP23, ATP2B4, ATP5IF1, ATP6V0A2, ATP6V0D1, ATP6V1E2, ATP8B1, ATRIP, ATXN1, ATXN1L, B2M, B3GALT4, BAG5, BAG6, BATF3, BAX, BAZ1A, BAZ2A, BBS2, BBX, BCAS4, BCCIP, BCKDHA, BCL11A, BCL2L1, BCL7B, BCLAF1, BCR, BECN1, BEST1, BID, BIRC3, BIRC6, BLMH, BLOC1S4, BLVRB, BNIPL, BPI, BRD7, BRK1, BRWD1, BST1, BTN3A2, BTNL3, BUB3, C12orf43, C14orf132, C15orf61, C16orf54, C17orf75, C19orf12, C19orf33, C19orf53, C3AR1, C5, C6orf89, C7orf25, C9orf78, CAB39L, CACNA1H, CALHM6, CALM2, CALML4, CAMK1D, CAMKK2, CAPG, CAPN12, CARD8, CARS1, CASP2, CAST, CAT, CAVIN3, CBFA2T3, CBLB, CBLN3, CBS, CC2D1B, CCDC146, CCDC186, CCDC24, CCDC32, CCDC50, CCDC60, CCDC85C, CCDC88B, CCDC97, CCDC9B, CCL23, CCM2, CCNA2, CCNB1IP1, CCNDBP1, CCR3, CCS, CCSER2, CCT5, CCT8, CCZ1, CCZ1B, CD164, CD1C, CD248, CD300C, CD36, CD46, CD47, CD9, CD93, CDA, CDAN1, CDC14A, CDC16, CDC42, CDC42SE1, CDCA4, CDK10, CDK5R1, CDK5RAP2, CDKL1, CDKN2B, CDS2, CDYL, CEACAM4, CEBPA, CENATAC, CEP104, CEP192, CEP250, CEP41, CEPT1, CERS5, CFAP410, CFAP418, CFAP68, CFHR2, CHCHD2, CHD6, CHMP1A, CHMP4A, CHPT1, CHST13, CHST15, CHURC1, CIB1, CISD1, CLDN15, CLDN5, CLEC12A, CLEC2B, CLEC4A, CLEC4C, CLK2, CLK3, CLPTM1L, CLPX, CLSTN1, CLTB, CMBL, CMTM8, CNN2, CNOT1, CNOT6, CNOT6L, CNPY4, CNTNAP2, COA3, COASY, COBLL1, COG1, COG3, COG5, COG8, COL18A1, COMMD2, COMMD5, COPS8, CPEB4, CPNE1, CPSF1, CPSF4, CRELD2, CRISPLD2, CRYL1, CRYZ, CSK, CSNK1G1, CSNK2B, CSRNP1, CST7, CSTA, CSTF3, CTC1, CTDNEP1, CTDP1, CTNNA1, CTPS1, CTSB, CTSC, CTSD, CTSG, CTSH, CTSL, CTSO, CTSS, CTSW, CUL5, CWF19L1, CXCR6, CYB5A, CYBRD1, CYFIP1, CYP1B1, CYP27A1, CYP2S1, CYP4F12, CYP4V2, CYTH4, CYTIP, CZIB, DAAM1, DAAM2, DAB2, DACT3, DAPK2, DBNL, DCAF15, DCAF4, DCLRE1C, DCTN5, DCTN6, DCXR, DDB1, DDT, DDX11, DDX47, DDX55, DDX59, DEF6, DEGS1, DGCR2, DGCR6, DGKD, DGLUCY, DHFR2, DHPS, DHRS4, DHRS4L2, DHX16, DHX32, DHX34, DHX57, DIP2A, DNAAF11, DNAJA1, DNAJA4, DNAJC15, DNASE2, DNTTIP1, DPY30, DR1, DSTN, DSTYK, DTNBP1, DUS2, DUSP10, DUSP14, DYDC2, DYNLRB1, DYNLT1, DYNLT2B, DYRK1A, DYRK1B, EBNA1BP2, EBPL, ECH1, ECHDC1, ECHDC3, ECPAS, EDARADD, EDF1, EEF1AKMT1, EEF1AKMT3, EEF1G, EFTUD2, EIF2B2, EIF2B4, EIF3F, EIF4G3, EIF5, EIF5A, EIF6, ELAPOR1, ELMO1, ENC1, ENDOG, ENGASE, ENKD1, ENTPD4, EPHB4, ERAP2, ERGIC1, ERMAP, ERP27, ERV3-1, ETFA, EVA1B, EXOSC6, EXOSC7, EZH2, F11R, F2RL1, FAAP20, FAH, FAHD1, FAM117B, FAM120B, FAM133B, FAM43A, FASTK, FASTKD2, FBLN5, FBN2, FBXL5, FBXO21, FBXO5, FBXW7, FCER1G, FCN1, FCRL2, FCRL3, FCRL5, FDFT1, FECH, FEZ2, FFAR2, FGD2, FHIT, FHL3, FIS1, FKBP14, FKBP3, FKRP, FLCN, FLI1, FN3KRP, FOLR3, FOXP1, FOXRED1, FOXRED2, FRAT1, FUCA2, FXYD5, FZD7, G3BP2, GAA, GABARAPL2, GAL3ST4, GALC, GALK2, GALNS, GAMT, GAPT, GASK1B, GATAD2A, GCAT, GCDH, GDPD3, GDPD5, GFUS, GLB1, GLMP, GLRX5, GM2A, GMCL1, GNA11, GNA12, GNAI3, GNB1L, GNG11, GNG8, GNGT2, GNLY, GOLGA3, GOLGB1, GORASP2, GOSR2, GPR137B, GPR160, GPX7, GRHPR, GRINA, GRM2, GSDMB, GSN, GSTM1, GSTT1, GTF2H1, GTF2H5, GUCA1B, GZMB, H1-0, H2BC5, H6PD, HABP4, HAPSTR1, HAUS4, HAUS8, HBB, HDDC2, HEATR1, HEATR6, HEBP1, HECA, HELZ, HERC2, HGS, HIBCH, HIC1, HIF1A, HIP1, HLA-C, HLA-DPB1, HLA-DQA1, HLA-DRA, HLA-DRB1, HLA-F, HLA-G, HLTF, HMBOX1, HMBS, HMG20B, HMGN1, HNRNPD, HOXB2, HP, HPCAL4, HPS1, HPS5, HSD17B11, HSD17B12, HSPA1A, HSPA1L, HSPB1, HSPBAP1, HVCN1, HYAL3, ICA1, IDH3A, IDH3B, IFI30, IFT38, IFT52, IGF1R, IGFLR1, IKBKE, IKZF1, IKZF3, IL11RA, IL16, IL18RAP, IL1R2, ILF3, INO80C, INPP5D, INPP5E, INTS1, INTS4, INTS6, IPO8, IRAG1, IRAK2, IREB2, IRF2BPL, IRF3, IRF5, IRF8, ITGA4, ITGAX, ITIH4, JAML, JARID2, JMJD4, JUP, KAZN, KCNJ15, KCNN4, KCTD10, KDELR2, KDM2B, KDSR, KHNYN, KIAA0040, KIF26B, KLHL36, KMT5A, KRIT1, KRT1, KRT10, KRT72, KRT73, KTN1, LACTB2, LAP3, LAT2, LCLAT1, LEMD3, LGALS2, LGALS9, LGMN, LIAS, LILRA1, LILRA2, LILRA3, LIMK2, LINS1, LIPT1, LLGL1, LMO4, LONP2, LPAR1, LPAR6, LPCAT2, LPGAT1, LPIN1, LRRC14, LRRC25, LRRC8B, LRRC8C, LRRK2, LSM14A, LSM2, LSS, LST1, LYRM7, LYZ, MAD2L1BP, MAF, MAN1A1, MAN2C1, MANBA, MAP2K3, MAP2K5, MAP3K2, MAP3K20, MAP3K7, MAP4K4, MAP6D1, MAPK3, MAU2, MBP, MCOLN1, MCOLN2, MCTP1, MED1, MED11, MED15, MED19, MED26, MED4, MEFV, MEI1, METRNL, METTL21A, MFF, MFN2, MGAT5, MGME1, MGMT, MGST1, MGST3, MIB2, MKNK1, MKRN2, MLEC, MLKL, MMD, MMUT, MNDA, MOB3C, MON1B, MORC3, MPPE1, MPRIP, MPV17, MPZL2, MRE11, MRPL20, MRPL27, MRPL39, MRPL43, MRPL45, MRPL48, MRPL52, MRPL53, MRPL54, MRPS10, MRPS21, MS4A7, MSH3, MSRA, MT1F, MT1X, MTERF3, MTHFR, MTLN, MTRF1L, MTRR, MUTYH, MVB12B, MXI1, MYBPH, MYL6B, MYOM2, MZB1, MZF1, MZT2A, N4BP1, N4BP2, N4BP2L2, NAA38, NAAA, NAALADL1, NAGK, NAIP, NANS, NAPRT, NAPSA, NBPF9, NCAPD2, NDUFA7, NDUFB3, NDUFV2, NECAP1, NECTIN2, NEIL2, NELL2, NFE2L3, NFKBIB, NFXL1, NICN1, NIPSNAP3A, NKAPD1, NKIRAS2, NKTR, NKX3-1, NLRP2, NME6, NMNAT1, NMNAT3, NMRK1, NMT2, NOD2, NOL10, NOL12, NOMO1, NOP10, NOP2, NPC2, NPHP3, NQO2, NR1D2, NR2C2AP, NR4A2, NRDE2, NREP, NSG1, NSUN2, NSUN4, NSUN5, NSUN7, NT5C3A, NT5C3B, NT5DC3, NT5E, NT5M, NTAQ1, NTPCR, NUB1, NUCKS1, NUDT18, NUDT2, NUDT9, NUP43, NXF1, OAS1, OAS2, OCIAD1, OGDH, OGFRL1, OLIG1, OMA1, OPA1, OPRL1, OR2W3, OR52N2, ORC5, ORM1, ORMDL3, OSBPL11, OSBPL2, OSBPL8, OSER1, OSGIN2, OTX1, OVGP1, P2RX1, PABPC3, PAFAH2, PAM, PAPSS1, PAQR6, PARP10, PARP16, PASK, PATL1, PBX2, PCED1B, PCM1, PCYOX1, PDCD2, PDE7A, PDLIM5, PDSS2, PDZK1IP1, PEDS1, PEX5, PEX6, PF4V1, PFN1, PGAP2, PGM5, PGP, PHACTR4, PHF11, PHF21A, PHIP, PHLDB3, PI16, PIAS1, PIAS2, PICK1, PIGN, PIGP, PILRB, PITRM1, PJA2, PKN1, PLA2G15, PLA2G2D, PLA2G4C, PLAAT3, PMM2, POLD1, POLR1D, POLR1H, POLR2C, POLR2J, POLR2M, PON2, POU2AF1, PPA1, PPA2, PPFIBP2, PPHLN1, PPIE, PPIL3, PPM1A, PPM1M, PPP1CA, PPP1R16A, PPP2R2B, PPP2R3C, PPP2R5A, PRDX5, PRELID3B, PRIM2, PRKAR1A, PRKCB, PRMT2, PRPF19, PRR15L, PSAT1, PSMB1, PSMB3, PSMB7, PSMB9, PSMC2, PSMD1, PSMD2, PSME2, PSMG1, PSRC1, PTOV1, PTPN22, PTPN6, PTTG1, PUM1, PURB, PVALB, PYGB, QSOX1, R3HCC1L, RAB24, RAB2A, RAB3IP, RABAC1, RABEP1, RABEPK, RABGAP1L, RABIF, RAD21, RALBP1, RALGPS1, RAMAC, RAP1A, RAP1GAP, RAPGEF1, RARA, RASGRP1, RAVER1, RBM38, RBM39, RBM47, RBMS1, RBPJ, RCE1, RDH13, RELCH, RFC1, RHBDF2, RMI2, RNASE2, RNASE3, RNASEH2C, RNASET2, RNF103, RNF146, RNF149, RNF167, RNFT1, RNMT, RNPEP, RNPS1, ROBO3, RPA1, RPIA, RPL12, RPL14, RPL19, RPL28, RPL31, RPL7A, RPS13, RPS23, RPS25, RPS26, RPS5, RPS9, RREB1, RRP12, RRP7A, RSPH3, RSRC1, RTF2, RTN2, RTN4IP1, RUNX2, RWDD2A, S100A12, S100P, S100PBP, S1PR3, SACM1L, SAMM50, SAP30L, SAR1A, SARM1, SARS2, SCAND1, SCAPER, SCARB2, SCD, SCLT1, SCO1, SCP2, SCYL1, SDC3, SDHC, SEC24D, SEC31B, SECISBP2, SECTM1, SENP2, SERPINB1, SERPINB6, SERPINB9, SERPINE2, SERTM1, SETD1B, SETD4, SF1, SF3A1, SFXN4, SH3BP1, SH3BP5L, SH3PXD2A, SHISAL2A, SHMT1, SHTN1, SIAH1, SIRAL2, SIRPB1, SIRPG, SIT1, SKAP2, SKIC2, SLAMF1, SLC11A1, SLC12A6, SLC18B1, SLC20A1, SLC24A4, SLC25A16, SLC25A29, SLC25A38, SLC29A1, SLC2A11, SLC2A8, SLC35E3, SLC36A1, SLC37A1, SLC39A11, SLC39A3, SLC39A4, SLC41A3, SLC46A2, SLC46A3, SLC48A1, SLC49A4, SLC66A2, SLC66A3, SLC67A1, SLC67A2, SLC7A6, SLC7A6OS, SLCO3A1, SLFN5, SMAD5, SMARCB1, SMARCD2, SMARCE1, SMCO4, SMG7, SMIM19, SMOX, SNAP29, SNCA, SND1, SNF8, SNPH, SNRNP27, SNRNP40, SNRNP48, SNRPC, SNU13, SNX19, SNX29, SON, SOS1, SP110, SPATA20, SPATA2L, SPATC1L, SPEN, SPG7, SPI1, SPIB, SPNS1, SPPL2A, SRI, SRP54, SRSF10, SRSF6, SSBP2, SSNA1, ST3GAL4, ST3GAL5, ST6GALNAC4, ST6GALNAC6, STARD10, STARD13, STARD3NL, STAT4, STAT6, STK24, STRIP1, STX2, STYXL1, SUGP1, SULF2, SUN2, SUPT20H, SURF4, SURF6, SUSD1, SVBP, SYK, SYNJ2, SYTL2, TADA3, TAF1B, TAF1C, TAF5, TAGLN, TAP2, TAPBPL, TARS2, TAS2R10, TBC1D14, TBCA, TBCD, TBK1, TBKBP1, TCEA1, TCF7, TCFL5, TCTN1, TDRD9, TECPR1, TES, TESC, TESK1, TEX2, TFAM, TFCP2, TFDP1, TFG, TFIP11, TGFB3, TGFBR3, TGS1, THNSL2, THRA, THUMPD2, TIMM10, TLE1, TLE5, TLK2, TLR1, TLR4, TM2D1, TM7SF3, TM9SF4, TMBIM4, TMCC1, TMED4, TMEM107, TMEM109, TMEM120A, TMEM121B, TMEM126B, TMEM134, TMEM154, TMEM158, TMEM165, TMEM176A, TMEM176B, TMEM268, TMEM41B, TMEM45B, TMEM50B, TMEM51, TMEM63A, TMEM86B, TMEM97, TMEM9B, TMUB2, TNFRSF10B, TNFRSF1A, TNFRSF9, TNFSF8, TNRC6B, TNS1, TOM1, TOR3A, TOX2, TP53INP2, TPGS2, TPM1, TPM2, TPMT, TPST2, TRADD, TRAF3IP2, TRAPPC12, TRAPPC6B, TRIM10, TRIM13, TRIM38, TRIM4, TRIM44, TRMT10B, TRPC4AP, TSPAN14, TSPAN3, TSPAN32, TSPO, TTC14, TTC27, TTC3, TTC31, TTC32, TTC5, TUBA4A, TUBB2A, TUFM, TULP4, TUT1, TWSG1, TYMP, TYW2, U2AF1, UAP1L1, UBA52, UBA7, UBQLN4, UCK1, UCP2, UNC45A, UPB1, UPF2, UQCC1, UQCC4, UQCR10, UQCR11, UQCRC2, USP21, USP22, USP32, USP39, USP4, USPL1, UVSSA, VAMP1, VAMP5, VARS2, VASH1, VASP, VAV2, VAV3, VDAC1, VEZT, VHL, VNN2, VPS13C, VPS26A, VPS28, VPS36, VRK3, VSTM1, WAC, WARS1, WBP11, WDR4, WDR41, WDR48, WDR73, WDR74, WDR91, WIPI1, WIPI2, XAB2, XAF1, XBP1, XPNPEP1, XRCC3, XYLT1, YAF2, YARS1, YBEY, YDJC, YIPF3, YWHAB, YWHAH, ZBED11, ZBTB20, ZBTB4, ZBTB7B, ZC2HC1A, ZC3H14, ZDHHC14, ZDHHC17, ZEB2, ZFAND2A, ZFP14, ZFP82, ZFP90, ZFYVE1, ZFYVE16, ZHX2, ZNF124, ZNF213, ZNF23, ZNF232, ZNF234, ZNF256, ZNF264, ZNF266, ZNF3, ZNF333, ZNF337, ZNF345, ZNF414, ZNF430, ZNF432, ZNF514, ZNF518B, ZNF576, ZNF589, ZNF613, ZNF615, ZNF626, ZNF641, ZNF655, ZNF696, ZNF83, ZNF91, ZRANB1, ZSCAN9, ZZZ3
Column: 41398_2021_1756_MOESM1_ESM.xlsx-4_female_baseline_QTLs-Gene_symbol
Caption: differential GR-response gene expression analysis (combined GR-DEA) in all participants controlling for sex (Fig. **1**)  Supplementary Tables (all)

Paper: PMC8669026 (part 2 of 5)
